Paper: PMC9572329
Source: Rummagene, which extracts columns of genes from supplementary tables. Genes are given as human symbols even where the study used another organism, and not in the table's order.

Column: nutrients-14-03897.nxml--No
Caption: with 10 ml of ethanol, and then the appropriate amount of HPβCD was added (**Table 2**)  Factorial Electrospinning Process Experiment PlanW10 Extract (g)F1F2F3F4F5F6F7F8F9
Genes (7): ATP5PF F2 F3 F5 F7 F8 F9
